Paper: PMC8647381
Source: Rummagene, which extracts columns of genes from supplementary tables. Genes are given as human symbols even where the study used another organism, and not in the table's order.

Column: 12951_2021_Article_1154.nxml--Gene_name
Caption: tissues (i.e., liver and blood) using the S-PrediXcan method, we found that 76 and **1**  Identification of 29 significant risk genes by using integrative genomics analysisCSNK2BLY6G5BDDAH2LY6G5CIRF5SOCS1SYNGR1C6orf48HLA-DMASMC4TCF19ORMDL3KPNA4MANBAMFSD6MED1IDUADGKQFCRL3ZCRB1AGAP5CARM1UBE2D3NAAASH2B3CTSHTTC34METTL1TSFM
Genes (28): AGAP5 CARM1 CSNK2B CTSH DDAH2 DGKQ FCRL3 HLA-DMA IDUA IRF5 KPNA4 LY6G5B LY6G5C MANBA MED1 METTL1 MFSD6 NAAA ORMDL3 SH2B3 SMC4 SOCS1 SYNGR1 TCF19 TSFM TTC34 UBE2D3 ZCRB1
